Paper: PMC10690238
Source: Rummagene, which extracts columns of genes from supplementary tables. Genes are given as human symbols even where the study used another organism, and not in the table's order.

Column: media-2.xlsx-2_barcode_cellMarkers-gene_name; media-2.xlsx-3_readout_sequence-gene_name; media-2.xlsx-4_final_probes_cellMarkers-gene_name
Genes (124): AADAT, ACSM3, ACTG2, ADGRF1, ALDH1A3, ANGPT2, APLNR, AQP1, AQP2, AQP4, AQP6, AXIN2, BST1, BTC, C1QC, C3, CALB1, CD14, CD300E, CD3D, CD3G, CD4, CD79A, CDH13, CDH5, CLCNKA, CLDN16, CLEC10A, CPM, CRABP2, CYP2E1, CYP4B1, CYP7B1, CYTL1, DMRT2, EHD3, FBLN5, FOXA1, FOXF1, FOXI1, FRZB, FST, GATA5, GDF15, GJA5, GPIHBP1, GPX6, GZMB, HMX2, IL7R, INSRR, KCNE1, KDR, KIT, KLK14, KRT5, LEF1, LRG1, LRRC52, LTB4R, LY6D, LYVE1, MAFB, MCOLN3, MGAT4C, MME, MOXD1, MS4A1, MYH11, MYLK, NCCRP1, NOS1, NOTCH3, NPHS1, NPHS2, NR2E3, NTRK1, NTRK3, P2RY1, PAPPA2, PDLIM3, PHGDH, PLK5, PLVAP, PRLR, PROK2, PROX1, PSCA, PTGER1, PYGM, ROBO2, SEMA3D, SH2D4B, SLC12A3, SLC14A1, SLC14A2, SLC22A8, SLC26A4, SLC26A7, SLC2A9, SLC34A1, SLC34A3, SLC39A4, SLC4A1, SLC5A12, SLC5A2, SLC7A13, SLC8A1, SPOCK3, SPP2, SPTSSB, STK32A, STMN2, TBX18, TCF7, TREML4, TRPV5, UMOD, UPK1B, UPK3B, UPK3BL1, WNT16, WNT7B, WNT9B

Column: media-3.xlsx-2_barcode_genes-gene_name; media-3.xlsx-3_readout_sequence-gene_name; media-3.xlsx-4_final_probes-gene_name
Caption: be available https://datadryad.org/stash after completion of the review process. The codebook is available in **Table S3**
Genes (1087): AARD, AASS, ABCC3, ABCC4, ABHD2, ABI2, ABI3BP, ACADM, ACE, ACHE, ACKR3, ACKR5, ACOT12, ACOT7, ACOX1, ACSL5, ACSM1, ACSS1, ACSS2, ACTN1, ACTN2, ACTN4, ACTR3B, ACY3, ADAMTS1, ADAMTS13, ADAMTS16, ADAMTS5, ADAMTS8, ADAMTS9, ADAP2, ADGRE1, ADGRF5, ADGRG1, ADGRG2, ADH1A, ADORA1, ADRA1A, AEBP1, AFAP1L2, AGMO, AGPS, AGT, AHNAK, AIF1, AK4, AKAP12, AKT3, ALAS2, ALCAM, ALDOB, ALKBH5, ALPL, AMACR, AMDHD1, ANGPT1, ANGPTL2, ANGPTL3, ANKLE1, ANKRD6, ANKS1B, ANLN, ANO6, ANTXR2, ANXA2, ANXA3, ANXA4, AP1S2, APAF1, APOE, APOH, AQP3, ARAP2, ARG1, ARHGAP18, ARHGAP21, ARHGAP22, ARHGEF39, ARMC12, ARSB, ARSI, ART3, ASAP1, ASCC3, ASCL1, ASS1, ASXL3, ATAD2, ATG7, ATP13A4, ATP1B1, ATP2B4, ATP6V1C1, ATP6V1G3, ATP8A1, AUNIP, AXL, AZGP1, BABAM2, BACE2, BANK1, BCAT1, BCL2, BCL2L1, BCL2L2, BCL3, BCL6, BIRC2, BIRC3, BIRC5, BLK, BPGM, BRCA1, BTNL9, C1QA, C1QB, C1QTNF3, C4A, C5AR1, CACNA1G, CACNA1I, CACNA2D3, CACNB4, CADM1, CADPS2, CALD1, CAMTA1, CAPG, CASP3, CASP4, CAV1, CBR1, CBX5, CCBE1, CCDC180, CCDC182, CCDC88C, CCL22, CCL28, CCM2, CCND1, CCND3, CCNE2, CCR2, CCR4, CCR5, CCR6, CCR7, CCR9, CCRL2, CD163, CD163L1, CD19, CD2, CD24, CD27, CD2AP, CD36, CD37, CD3E, CD40, CD40LG, CD44, CD47, CD63, CD68, CD69, CD7, CD74, CD79B, CD81, CD83, CD86, CD8A, CD8B, CD93, CD96, CDC25C, CDC6, CDCA2, CDH2, CDH6, CDK1, CDK4, CDK6, CDKN1A, CDKN1B, CDKN1C, CELF2, CELSR1, CENPE, CENPF, CENPU, CEP112, CEP128, CEP55, CFAP52, CFD, CFTR, CHCHD10, CHRM3, CHRNA2, CHRNA4, CHST11, CHST7, CHSY3, CIT, CITED1, CKAP5, CKM, CLCF1, CLDN5, CLEC2D, CLEC4E, CLEC9A, CLIC3, CLIC4, CLU, CLXN, CMC1, CMSS1, CNKSR3, COL18A1, COL1A1, COL23A1, COL26A1, COL3A1, COL4A1, COL4A2, COL4A3, COL5A2, COL6A6, COL8A1, COLEC11, CORIN, CORO2A, CPA2, CPA3, CPE, CPNE8, CPSF4L, CPVL, CREB5, CRLF1, CROT, CRYAB, CRYL1, CSF1, CSF1R, CSF3R, CSGALNACT1, CSMD1, CSPG4, CST3, CST7, CTLA4, CTNNA1, CTNNA2, CTPS2, CTSH, CTSL, CTSW, CUZD1, CWH43, CX3CR1, CXCL10, CXCL12, CXCL14, CXCL16, CXCL2, CXCR1, CXCR2, CXCR3, CXCR4, CXCR5, CXCR6, CYBB, CYFIP1, CYP1A1, DACH2, DAD1, DAPK2, DAW1, DCDC2, DDIT4L, DDN, DEGS2, DENND2A, DGKG, DIAPH1, DIAPH3, DKK2, DLGAP1, DLGAP4, DLK2, DNAH14, DNAJC17, DNASE1, DNM3, DOCK10, DPEP1, DPP6, DPYD, DPYSL3, DSCC1, DUSP15, DUSP2, DUSP3, DUSP9, DYSF, E2F1, E2F2, E2F3, EBF1, ECM1, ECSCR, ECT2, EDA, EDN1, EFCAB11, EFNA5, EGF, EGFR, EHHADH, EIF2AK3, ELF5, ELMOD1, ELN, ELOVL6, EMCN, EMILIN2, EMX1, ENO3, ENPP2, ENTPD1, EPB41L3, EPB41L4A, EPCAM, EPHB2, EPN2, EPS8, ERBB4, ERRFI1, ESM1, ESPL1, ESR1, ESRRG, ETS1, EVA1C, EZH2, F13A1, FABP5, FAM110B, FAM13A, FAM13B, FAM221A, FAS, FAT1, FAT3, FBLN2, FBLN7, FBXL2, FBXW2, FCAMR, FCGBP, FCGR1A, FCMR, FCRLA, FGF1, FGFR2, FGL2, FHL1, FIBIN, FKBP5, FLNB, FLOT2, FLT1, FLT3, FMNL2, FMO1, FMO2, FMO5, FN1, FOLH1, FOXP1, FOXP3, FOXQ1, FRAS1, FTCD, FUT2, FXYD2, FXYD3, FXYD4, FXYD6, FZD10, FZD7, G0S2, GABRB3, GAL3ST1, GALNS, GALNT18, GALNT3, GALR2, GAS2, GATA3, GATM, GBP3, GC, GCLC, GCM1, GCNT3, GHR, GIMAP4, GIMAP7, GIMD1, GJA4, GLB1, GLDC, GLIS2, GLT8D2, GLUL, GM2A, GNB1, GNGT2, GPC3, GPC6, GPD2, GPM6A, GPR39, GPX1, GPX8, GREM2, GRID1, GRIP2, GRK5, GRN, GSAP, GSK3B, GSN, GSTA4, GSTM1, GXYLT2, GZMK, GZMM, HAVCR1, HEG1, HENMT1, HEPACAM2, HHIP, HIGD1B, HIVEP1, HIVEP2, HJURP, HMGB2, HMGCS2, HOPX, HOXB6, HP, HPD, HPGD, HS3ST5, HSD11B2, HSD17B14, HSD17B2, HSP90B1, HVCN1, ICAM1, ICOS, ID2, IFFO2, IFIT1, IFIT2, IFNGR2, IFRD1, IGF1, IGF2BP2, IGFALS, IGFBP2, IGFBP3, IGFBP5, IGFBP6, IKBKB, IL1R1, IL1R2, IL2RA, IL33R, IL6R, INMT, INPP4B, IQGAP1, IQGAP2, IQGAP3, IRF1, IRF7, IRF8, ISG20, ITGA1, ITGA3, ITGA4, ITGA6, ITGA7, ITGAE, ITGAL, ITGAX, ITGB1, ITGB8, ITM2A, ITM2C, ITPR2, JAG1, JCHAIN, JUN, KCNB2, KCNC2, KCNE4, KCNH8, KCNIP4, KCNJ15, KCNK5, KCNMA1, KCNQ5, KCNRG, KCNT1, KHDRBS2, KIF11, KIF13B, KIF14, KIF15, KIF18B, KIF20B, KIF23, KIF4A, KLF2, KLF4, KLF6, KLF7, KLKB1, KLRK1, KNCN, KNL1, KRT15, KRT18, KRT20, KRT23, KYAT1, KYAT3, KYNU, LAG3, LAMA5, LAPTM4A, LAT, LBH, LBP, LCN2, LDB3, LDHB, LDHD, LDLRAD3, LEPR, LGI1, LHFPL2, LHFPL6, LIMCH1, LIMS1, LITAF, LMNB1, LMO4, LPIN1, LPL, LRCH1, LRP2, LRRC25, LRRC8A, LRRFIP1, LRRFIP2, LSAMP, LSP1, LTB, LTBP4, LYAR, LYN, LYPD6B, LZTFL1, MACROD2, MAD1L1, MAF, MALRD1, MALT1, MAML2, MAN1A2, MAP1B, MAP3K1, MAP3K14, MAP3K7CL, MAP4K4, MAP7D2, MAPKAPK2, MAS1, MCC, MCEMP1, MCF2L, MCM10, MCOLN2, MCPH1, MCTP2, MECOM, MEF2A, MEF2C, MEIS2, MEMO1, MEOX2, MEP1B, MERTK, MEST, MET, MGST1, MICAL3, MID1, MIOX, MISP, MKI67, MMP12, MMRN1, MPEG1, MPPED1, MPPED2, MPV17L, MRC1, MRO, MS4A2, MS4A7, MSLN, MSRB1, MTHFD1L, MXD1, MYBL2, MYC, MYCBP2, MYDGF, MYH1, MYH9, MYO1E, MYO5A, MYOF, MYOM2, MYOM3, MZB1, NAAA, NAALADL2, NAMPT, NAPSA, NAT8, NAV2, NCAM1, NCAPD2, NCF1, NCK1, NCOA3, NCR1, NDRG4, NEGR1, NEIL3, NEK2, NEU1, NEUROG2, NFKB1, NFKBIA, NFKBIE, NFKBIZ, NGF, NHLRC4, NID2, NKAIN2, NKD1, NKG7, NKX3-1, NLRC5, NOCT, NOTCH2, NPR3, NPY1R, NR1I4, NR4A1, NRARP, NRG1, NRGN, NRIP1, NRIP3, NRP1, NRXN3, NSD2, NT5E, NTS, NUDT19, NUP62CL, NUPR1, NUSAP1, OAZ2, OLFM4, OSBP2, OSM, OSMR, OSR2, OXGR1, P2RX1, P2RY14, PACS1, PAH, PANK1, PAQR5, PARM1, PARP14, PARVA, PATZ1, PAX2, PAX8, PBX3, PCDH17, PCDH7, PCK1, PCOLCE2, PCSK6, PDCD1, PDCD6IP, PDE1A, PDE6A, PDGFB, PDGFD, PDIA4, PDZD2, PDZK1IP1, PDZRN3, PECAM1, PECR, PERP, PGF, PGLYRP1, PHACTR1, PI16, PIEZO1, PIF1, PIK3C2G, PIK3IP1, PILRA, PITPNA, PITX2, PJVK, PKIA, PKLR, PKP1, PLA1A, PLA2G5, PLAC8, PLAT, PLAU, PLAUR, PLCH1, PLEKHA2, PLK2, PLN, PLPP1, PLPP3, PLPP4, PLPPR4, PLSCR2, PLXNA4, PMAIP1, PODN, POLA1, POLR3E, POU2AF1, POU2F3, PPARGC1A, PPP1R16B, PRC1, PRF1, PRICKLE2, PRKCA, PRODH2, PROM1, PRR5L, PRRG1, PRRG4, PRRX1, PRSS23, PRSS35, PSAP, PSD3, PTCHD4, PTGER2, PTGER3, PTGS2, PTK2, PTP4A3, PTPN22, PTPN9, PTPRC, PTPRM, PTPRQ, PVR, RAB10, RAB2A, RAB37, RAB3B, RAD51B, RAD54L, RALA, RAMP3, RAPGEF1, RAPGEF4, RAPGEF5, RAPH1, RASD1, RBBP8, RBFOX3, RBP1, RDH12, RELA, RELB, RELL1, RFX4, RGS2, RGS4, RIGI, RIMS2, RIN2, RNF213, RNF24, ROR2, RORB, RPL10A, RRAD, RRAS2, RSAD2, RSU1, RTKN2, RTN1, RTN4, RUNX1, RUSC2, S100A6, S1PR5, SALL3, SAMD3, SAMD4A, SAMSN1, SAPCD2, SATB2, SBNO2, SCD, SCIN, SCNN1B, SDC1, SDK1, SEC11A, SEC14L4, SELENOP, SELL, SEMA6A, SERPINA6, SERPINB5, SERPINB9, SERPINF2, SETD4, SGK1, SHB, SHC3, SHD, SIK1, SIM2, SKAP1, SKI, SLAMF9, SLC11A1, SLC12A1, SLC13A3, SLC13A5, SLC16A10, SLC16A14, SLC17A2, SLC17A3, SLC18A1, SLC1A2, SLC22A12, SLC22A13, SLC22A7, SLC30A2, SLC39A1, SLC39A8, SLC43A2, SLC44A1, SLC4A11, SLC4A9, SLC5A1, SLC5A10, SLC5A8, SLC6A15, SLC6A18, SLC6A19, SLC6A3, SLC6A6, SLC7A7, SLC7A8, SLC7A9, SLC9A8, SLCO2A1, SLCO2B1, SLCO3A1, SLCO4A1, SMAD3, SMAD9, SMARCA2, SMC4, SMIM10L2A, SMURF1, SNCA, SOCS2, SORBS2, SORCS1, SORCS2, SORD, SOSTDC1, SOX18, SOX9, SPAG5, SPARCL1, SPATA20, SPCS2, SPECC1, SPI1, SPIB, SPIDR, SPINT2, SPNS2, SPOCK2, SPON2, SPP1, SRGAP1, SRPX2, SRSF2, ST3GAL3, ST6GAL1, STAB1, STAT3, STAU2, STC2, STEAP3, STEAP4, STIP1, STK3, STMN1, STX11, STXBP5L, SUGCT, SULF1, SUSD5, SVIP, SWAP70, SYNPO, SYT7, TANK, TAOK3, TBC1D1, TBPL2, TBX10, TBX21, TBX3, TBXAS1, TCF21, TCF4, TCF7L2, TCIM, TCL1A, TCN2, TENM3, TERB1, TET2, TET3, TEX14, TGFB1, TGFB2, TGFBR2, THBS1, THBS4, THSD7A, THY1, TIAM1, TIGIT, TIMP1, TJP2, TLR2, TLR4, TM4SF1, TM4SF4, TM6SF1, TMCC3, TMEM108, TMEM150C, TMEM151B, TMEM252, TMEM52B, TMEM61, TMEM86A, TMIGD1, TMOD1, TMOD2, TMPRSS6, TMPRSS9, TNF, TNFAIP2, TNFAIP3, TNFAIP8, TNFRSF11A, TNFRSF11B, TNFRSF13C, TNFRSF17, TNFRSF18, TNFRSF1B, TNFRSF4, TNIK, TNIP1, TNN, TNNT2, TOB1, TOP2A, TPM1, TPSAB1, TPSB2, TPX2, TRAF1, TRAF3, TRAF5, TRAT1, TRDN, TREM1, TRIM29, TRPC4, TRPC6, TRPM3, TRPM6, TSC22D1, TSHZ2, TSPAN5, TSPAN8, TTR, TUBB, TYMP, UBE2C, UBE2E2, UGT1A1, UGT2A3, UNC13B, UNC13C, UNC5C, UNCX, UROC1, USP18, USP50, UTRN, VCAM1, VCAN, VCL, VEGFA, VGLL3, VPREB3, VTCN1, VWA8, WASF2, WDR17, WDR76, WIPF1, WNT4, WNT5A, WWTR1, XBP1, XCR1, XKR4, YAP1, YBX3, ZAN, ZBTB7C, ZEB1, ZEB2, ZFP36L1, ZFP36L2, ZNRF3, ZWILCH
